Gene lists read by software from the paper's tables and supplementary files (Rummagene). Names were converted to human gene symbols, whatever the organism studied; row order is not kept.

Genes (77): ABR ALG13 AMPD2 ANK3 APOC2 APOD ARHGAP35 ARL1 BAX BIN1 BMS1 CCN2 CDK7 COPS6 COPS7B CORO7 CSTF1 CUTA DCAF1 DCAF7 DCLK3 DCTN6 DDI2 ECSIT EDC3 EVPL FNTB GLRX2 GMDS GNL1 HDHD3 HGFAC HPS5 IGFBP5 IMP4 ITPA JAK3 KRT84 KRT85 LCMT1 MAVS MLLT1 MTOR NACA2 NEK9 NOC2L NOC4L OASL OGA PAG1 PCSK1 PEX3 PIGS PKHD1 PPIC PPP1R13L PRG4 PSME4 PSMG3 PTER RAB23 RCL1 RMDN3 RRP7A RRS1 SERPINB2 SFXN4 SIGMAR1 SMARCB1 SNX9 STK25 SUMO1 TBCD TET2 UTP15 VGF ZC3H8
Column: srep16348.nxml--Protein_accession
Caption: signals was analyzed by MASCOT search engine and SwissProt 51.6 database. As shown in **Table 1**  The results of proteomics analysisKRT84KRT85K2C1K22EK2C5K2C6BK2C75K2C79HGFACSN7BQTRD1HDHD3FUND2NPA1PVP33ARM03GLRX2BMS1DDI2BPAEAIMP4ZN556SUMO1IASPPAPODPEPL1RM16YTHD1VIMETHICEDC3RL32PSMG3DCAF7SYLMPEX3NEC1CHCH1ULA1SH3L1P5CR3NOC2LPCY2EXOS7HEAT1LCMT1TMSL3RCL1NOC4LAMPD2TET2BRX1FRAPANK3ALG13UTP15CSTF1CORO7SCAM4KI21AEVPLRRS1NHRF2PKHD1ZC3H8PTERBL1S3CHM4ACP088BAXEIF1ADLRB1NEK9PGTATB10ATPPC5GMDSBIN1CO024PIGSSFRIPUROKPRG4CC150VPRBPCASPFNTBDCLK3RNH2ASTK25UB2R1PAI2CUTACDK7NCOATRT18BK0406CSN6CA050TBCDCP055MAVSJAK3RPB1BGNL1OPRS1DNJC5ECSITCE033ITPAARL1T2AGNEULRB3GPVGFNUDC2CCD12ENLRASF9ABRNDUB1PAG1PLMNRAB23OASLGOLI4RM42SFXN4UAP1LRMD3FA21ACC121GRLF1MK07ZN408HPS5SCOT1SNF5RFIP5CTGFNACA2CE022T2H2LSNX9CLP1LPPICPSME4RRP7ARUSD2S7A6ODCTN6IBP5APOC2

Paper: PMC4635386
